Paper: PMC5308595
Source: Rummagene, which extracts columns of genes from supplementary tables. Genes are given as human symbols even where the study used another organism, and not in the table's order.

Column: copd-12-541.nxml--Marker
Caption: with previous frequent exacerbations, across the study population and in COPD and asthma separately (**Table 5**)  Sputum gene expression of interleukin 1 pathway genes in participants with prior year frequent versus nonfrequent exacerbationsFrequentnIRAK2IRAK3PELI1IL1R1IL1R2IL1RNIL1A
Genes (7): IRAK2, IRAK3, IL1R2, IL1R1, PELI1, IL1A, IL1RN
